Paper: PMC4384642
Source: Rummagene, which extracts columns of genes from supplementary tables. Genes are given as human symbols even where the study used another organism, and not in the table's order.

Column: v1.xml-Table_1-Symbol
Genes (9): CAPN6, CASK, FAM3A, GPKOW, MID1, SEPTIN6, SLC6A8, TSR2, ZNF157

Column: v1.xml-Table_5-Up_Regulated
Genes (36): ABCC1, ALX4, BAIAP2, BCL2L11, BCLAF1, BMAL2, CELF1, COPA, CXADR, DNAJB11, EHMT2, FEN1, GMDS, HEMK2, HMG20B, IGFBP5, LDLR, LIG3, LMO3, MBD1, MED9, NFATC3, PCDHGC3, PEX3, PFKFB4, SDC2, SEPTIN6, SERPINH1, SLC25A1, STAMBP, SYNJ1, USP10, XYLT2, ZBTB17, ZNF2, ZNF652

Column: v1.xml-Table_5-Unnamed_2
Genes (13): ATP8B3, DDX10, GOSR2, GSK3B, IFNAR1, LUZP1, NDUFV1, NFIX, NSD2, PEX13, PILRA, PRORP, PSG3
